Source: Rummagene, which extracts columns of genes from supplementary tables. Genes are given as human symbols even where the study used another organism, and not in the table's order.

Genes (22): IL2RG, NFKBIA, C1QB, IL10RA, IL7R, ZAP70, ELANE, JAK3, MALT1, BCL11B, TINF2, ADA, WAS, RAG2, CYBB, UNC13D, XIAP, DCLRE1C, RAB27A, RAG1, SH2D1A, FOXP3
Column: 10875_2022_1403_MOESM2_ESM.xlsx-sheet1-Gene
Caption: Supplementary file2 (XLSX 178 KB)

Genes (19): ZAP70, CYBB, IL10RA, DCLRE1C, RAB27A, IL7R, ELANE, SH2D1A, UNC13D, RAG1, IL2RG, ADA, XIAP, C1QB, RAG2, WAS, JAK3, TINF2, BCL11B
Column: 10875_2022_1403_MOESM2_ESM.xlsx-LEGEND-gene_code
Caption: Supplementary file2 (XLSX 178 KB)

Paper: PMC9958161
